Paper: PMC7408990
Gene lists read by software from the paper's tables and supplementary files (Rummagene). Names were converted to human gene symbols, whatever the organism studied; row order is not kept.

Column: jcm-09-02128.nxml--Gene_Symbol
Caption: Next, we sought to validate the top-ranked genes in the microarray (**Table 3**)  Differentially expressed genes between the preformed fibril (PFF)-treated and phosphate-buffered saline (PBS_-treated RPMI-2650 cells (top upregulated and downregulated genes; see Table S2 for the complete list)BAGE2TMC3MAP3K8OR10A4GRM2KRTAP10-2OR51B6OR9A2KLK15CCL2GSTA2OR10AD1OR5M1DAPL1IFIT1BEPN1OR2T4TSTD3TAS2R43SPANXN5NKAPOR1D5LCN2OTOL1
Genes (23): CCL2 DAPL1 EPN1 GRM2 GSTA2 IFIT1B KLK15 KRTAP10-2 LCN2 MAP3K8 NKAP OR10A4 OR10AD1 OR1D5 OR2T4 OR51B6 OR5M1 OR9A2 OTOL1 SPANXN5 TAS2R43 TMC3 TSTD3P
